Source: Rummagene, which extracts columns of genes from supplementary tables. Genes are given as human symbols even where the study used another organism, and not in the table's order.

Genes (8): CD14, CD4, CD69, CD7, CD8A, IL7R, NCAM1, PTPRC
Column: ccr-24-1913_supplementary_data_1_suppds1.pdf-2-Antibody

Paper: PMC11701429
